Paper: PMC8695312
Gene lists read by software from the paper's tables and supplementary files (Rummagene). Names were converted to human gene symbols, whatever the organism studied; row order is not kept.

Column: mmc2.xlsx-FC_1_2或_0_83_p_0_05-Unnamed_4
Caption: this quantitative proteomics experiments results, a total of 4579 proteins were identified (in the **Supplementary materials 2**)  Supplementary material 2
Genes (19): AIDA, RAB7B, PER2, BROX, TMEM184C, LMBRD2, PTPN14, ATG3, EAPP, NCKAP5, KRT5, PARD3, TAF5L, PPM1L, SNX32, METTL17, HSPB1, IL11, ACE

Column: mmc3.docx-0-Gene_names
Caption: Supplementary material 3
Genes (21): PPM1L, IL11, METTL17, NCKAP5, KRT5, VPS11, LMBRD2, TAF5L, BROX, SNX32, RAB7B, EAPP, ACE, H1-3, TMEM184C, PTPN14, ATG3, AIDA, PARD3, HSPB1, PER2
